Paper: PMC9192753
Gene lists read by software from the paper's tables and supplementary files (Rummagene). Names were converted to human gene symbols, whatever the organism studied; row order is not kept.

Column: 41392_2022_985_MOESM1_ESM.docx-4-Gene
Caption: analyzing the data collected from The Cancer Genome Atlas (TCGA) database, we noticed that RNF**1**  Supplementary Materials
Genes (90): GTF2I, PARP1, PRDM10, TRAPPC9, MSH6, TJP3, MOV10, SFPQ, CTNNA2, NFRKB, CASP8AP2, DCAF1, AFG2A, PRPF8, BCLAF1, EIF4G2, PWWP2A, TRIP12, RRP1B, SNRNP200, HNRNPM, PPP1R13L, PPFIBP1, NBEAL1, HNRNPU, NUP214, OGT, H1-2, RAD21, AP1G1, CTCF, MCM4, U2SURP, NEMF, SGSM1, RREB1, XPO4, MUC12, CDK13, SIRT2, DZIP3, RFWD3, NEK9, BOP1, KCNQ2, IPO4, SFMBT1, MMS19, EIF2AK2, RBL1, NR2F2, MCM10, SRRM2, NOP56, SYNE2, KRT16, ZNF451, NIPBL, MPHOSPH8, TCAF1, MAP3K6, DDX24, KRT39, NOL11, RFX1, GCN1, MATR3, HACE1, DDHD1, RANBP2, MSH2, RRP12, MTBP, ATXN10, MADD, ASCC3, MAP3K1, MED13, URB1, UBA5, RANBP6, PDZD8, PCNT, BUB1B, RGPD8, PRKDC, RNF10, CDK11A, PTCD1, ATXN3
